Gene lists read by software from the paper's tables and supplementary files (Rummagene). Names were converted to human gene symbols, whatever the organism studied; row order is not kept.

Genes (2196): EIF4B, POLR2L, SIRPA, TNF, POLE3, MAT2B, KLF3, IER3, TTC1, HNRNPD, RPS11, MRPL18, MYDGF, ZNF33A, SRRM1, SLFN5, POLR2G, SNRPE, IGSF6, IBTK, RGS10, MRPL15, EIF3A, HLA-DRA, SETD3, TPI1, TANK, KMT2A, RPL11, SUZ12, ICE1, EIF4A1, CCND1, AHI1, ARHGAP42, NDUFA13, CYFIP2, RSF1, RPL24, DYNLT3, FBXL5, ATRAID, MT-ND5, PARD6B, NICOL1, PPP2CA, EEF2, HHEX, ISG15, PPIE, IER3IP1, PUF60, EIF3B, NFKB1, DDX46, KIAA1958, CUL5, ANKIB1, CHURC1, THG1L, SMC1A, PPM1K, NR4A3, LBR, ZC3H13, TAF1B, R3HCC1L, RABGGTB, RASGRP2, FOXO3, SSBP1, RPSA, BBX, KDM4B, RPS27A, CASP1, RCN2, ALDH6A1, TUBA1B, SCNM1, CCT8, STAT1, ELOVL1, SEC11C, MRPL41, DPY30, HSH2D, MYL6, HOXD8, EIF4A3, EIF3K, PABPN1, ADSS2, SF3B1, IL6ST, APEX1, RPS25, CHD9, TMED2, SAT1, HMGN5, SERBP1, ARLN, HDLBP, FNBP4, LPAR5, NOL7, NOP58, PAK1, BBLN, RPS19, UVRAG, MEF2A, UBQLN1, ITGB1, SCAMP2, HERC5, PAIP2, PSMD13, SMARCC2, SCAF11, MAPK1, CLK1, SPN, SRSF9, GRHPR, COPA, GPAA1, YTHDC2, WWC2, SKIL, NSRP1, CCDC174, FOXN3, SNX17, UBE2G1, RBMX, JADE1, BORCS7, LARP1B, MAP4K3, ETFB, ZFHX3, CTSH, SCAPER, DGUOK, FXR1, INTS6, NSL1, IRS2, RAD21, FCMR, PCF11, HPS5, STK17B, PUM3, OSTC, RASSF5, RPS7, CD63, H1-2, DEK, HNRNPF, PARK7, MCTS1, PNKD, BANF1, CIRBP, WDFY4, CD53, POU2F2, SUCO, SREK1, OSTM1, CIAO2B, MRPS18C, RGS18, RANBP1, OPA1, TMPO, MZT2A, GTF3A, UBAC1, LRPAP1, CHD2, FCER2, ORAI2, CUL3, ZFP36L2, RPS3A, LTB, ISG20L2, PRELID1, PRDX5, ATP5PO, HNRNPU, MRPS34, LILRB1, NSUN6, EIF4G3, RPL29, UQCC2, TP53BP2, ASCC3, TRAPPC1, BCAP31, PTMA, ZFP36L1, COX6B1, U2SURP, CD164, BECN1, MTX2, RPL8, HLA-C, IFIT2, OCIAD2, RSRP1, RNPC3, TTC3, PTGR3, SURF4, LRPPRC, SLTM, FAM13A, C1orf56, SLC38A2, HINT1, SSR4, PIP4K2A, VPS28, FGFR1OP2, ARHGAP15, REV3L, UBE2K, CLTB, HIGD2A, MTSS1, RAB13, SLU7, S100A6, SGPP1, CDK12, ESD, SUB1, POLE4, RPL3, ZMYND8, PTCD3, GRN, RAMAC, NMT1, LDAF1, UBE2G2, CSF2RA, TUBA1C, ZMAT2, EXOC7, EIF3F, ATF7IP2, CRYAB, MAGOH, B4GALT4, METTL26, CHMP5, RNF166, SMC3, OLA1, SNW1, MAP1LC3B, HSDL2, LPP, NUDC, FYN, SAMHD1, APLP2, DEGS1, PSMB1, CDC42BPB, CEP170, CLNS1A, SENP5, COPS6, PRKD3, RPS4Y1, ARFGAP3, TRIM28, INPP5D, LRRFIP1, LSP1, MAGED1, TMBIM6, CMTM6, TSPAN13, NDUFAB1, SAP30BP, CCL3L1, RBBP7, SEC14L1, PRMT2, MAF1, CYRIA, RNF145, SAMD1, FBXW11, TPM3, ARHGAP29, RUFY3, LRP2BP, ARMCX3, SCOC, RRBP1, SELENOH, SMARCA5, JAG1, GPATCH8, PKIG, VCAN, STX7, RPL19, HVCN1, SUMO1, HLA-DQB1, ERBIN, SEC23IP, SCIN, HSF1, YBX1, ACADM, GBP1, BRD9, RSL1D1, HERPUD1, BAX, RBBP6, ZNF609, MNDA, CACYBP, CWC15, HNRNPUL1, SMIM24, TRIP12, GALE, DENND1B, MGAT1, EIF4G1, WASHC2A, C1orf35, FCRL2, HADHB, USP8, EIF1AX, NUB1, PTBP3, CCNK, MED13, GYPC, ABHD2, HSP90AB1, ZNF24, PHB1, NLN, KPNA4, SLF2, PSMB4, RPS14, EZR, EIF4A2, GNB1, SAP18, ATP11A, CHCHD2, SRP9, MS4A1, TMEM156, NUCB1, CCT6A, IER5, NCKAP1L, PSPC1, ZHX1, HMGB1, AAK1, IFI44L, TIPARP, FERMT3, UBXN1, CYB561A3, PKM, EAPP, KATNBL1, WBP11, GBP3, USP36, OS9, WNK1, CELF1, PPP2R2A, TMSB10, ROCK2, PDLIM5, PTEN, TMEM52B, GOLGA8A, RAB11A, SLC25A3, TACC1, SDC3, NAA20, SYF2, PLXDC2, DPF2, USO1, CCNH, XRN2, CASP4, MAFB, SH2B3, CWC25, CSK, MACROH2A1, ASAP1, CALM1, PFDN4, MSL3, GALNT1, TBC1D15, GALNT11, DNAJC3, ATOX1, CSKMT, IDH3B, PSMA1, RBM39, SMIM14, ANK2, MRPL27, DDOST, USP34, AK4, FGD4, MRPL23, RILPL2, GNAS, RPS10, RGS19, TXNDC12, MDH1, COX7A2, MRPL21, PSMA3, RSBN1, CREB1, IL1B, VIM, MTREX, POLR2A, VPREB3, NCF1, RPA3, AHNAK, ELOC, NCOA2, DDI2, EVI5, STX5, RBKS, PRCP, SPIB, RPP30, SWAP70, SUN2, RHOH, SLC5A12, SRP14, FOS, CLIC4, SEC61B, RER1, RCSD1, LSM7, TMEM134, PREPL, PLEKHJ1, AK2, PKP4, DDX27, TET2, TAF7, WDR33, HLA-DQB2, DERL3, FBXO9, ATP6V0E1, SLC22A2, AKAP13, CTNNA1, WAPL, ST3GAL1, RPS24, CD47, HEXIM1, NOL8, NDUFA5, KIF5B, ATG2A, ARL6IP5, GSN, CD79A, C19orf53, XRN1, MAGED2, ATP1A1, SETDB2, NDUFAF3, DENND3, CD19, SATB1, HLA-DQA2, COX7A2L, EBAG9, NUDT4, RPL35, ZNF664, EIF3D, BRI3BP, PSMD8, PSMD1, JAK1, TNFAIP8, ARPC2, NFKBIZ, S100A4, TRIO, SLC16A12, PKN2, BOD1L1, STMN1, UBA52, SNRNP48, CLIP1, SNX18, MMADHC, AFF4, CD52, PRR13, HERC1, STK38, BPTF, SF3B4, TZMP1, FBP1, CFAP97, NFIC, MSH3, CD40, HLA-A, DDIT3, PPP1CC, TAOK3, USP7, PRDM2, S1PR4, SPAG9, GSTO1, CCDC125, ACO1, INSIG1, RABEP1, TCEA3, ZRANB2, CNPY3, MSRB2, UQCRQ, DUT, THAP12, UXT, BLNK, MYLIP, PRKAG1, PDCD10, IFI6, SMC4, DNAJC4, NR2F2, USP10, LSM10, RABGAP1, SON, TSLIG1, PARP4, ARID4A, HLA-DMA, ARID3A, TSTD1, CHD1, BHLHE40, MRPS35, CLEC7A, AP3D1, SNRPB, TPD52, TXNL4A, HSPA1B, MYCBP2, DSP, UPF2, ATAD2B, TMEM109, TSC22D3, CHORDC1, UCP2, CYSTM1, STARD7, NFIB, RPS12, TOMM40, TBC1D22A, TMOD3, ZFYVE16, GTPBP4, ARID4B, EIF2AK4, GSTP1, RPS17, KRABD5, MBNL1, SERP1, VPS41, EDF1, SF3B5, GTF3C6, DYNC1H1, HIF1A, RYBP, CLINT1, GLUD1, RAN, EEA1, LMO4, TNFAIP3, H2AZ2, KTN1, RESF1, FYRD1, ARPC5L, SCFD1, RORA, ROCK1, CTDSPL2, RPS15, AIF1, ADD1, CNBP, BAZ2A, CKS2, ACBD5, NDUFB11, BRD3, CEBPD, TAPBP, ATP6AP1, FAM162A, NSD1, TRIM44, SYNE2, PATJ, TAX1BP1, SIT1, RAB5B, STAG3, TRIR, RALGAPA1, IDH2, RACK1, RBM25, MSR1, TIMM10, CALR, CDC42SE2, M6PR, TALDO1, SNX2, FAM13B, ADAR, AP1B1, KRR1, PTPRE, FNBP1, NIPBL, HNRNPR, PPWD1, IRF2, CAB39, CD2AP, RNF213, ECHDC1, ATIC, TMEM259, TES, SLC3A1, KLF6, NONO, FAM222B, BHMT2, CASP8AP2, CLASP2, UQCC3, RPL27, FAM228B, UGGT1, NBN, CYC1, CLU, TCP1, ATP2B1, RNF5, CIRSR, PSMB7, SMAP2, RNF13, SF1, BCLAF1, HSP90B1, PSMD10, TMEM14B, IFI30, EGR1, USF3, MT-CYB, RDH11, PPP1R35, RPL34, SUPT16H, ATF3, RPL5, HMOX1, RO60, MICOS10, GNG5, BDP1, TCERG1, HES1, MORF4L2, ID2, CD14, HADHA, EIF5B, CHCHD7, HPD, KIF2A, RPL14, BLOC1S1, GTF2H1, COXFA4L3, UQCRH, TMEM131L, SP100, JUN, AGPAT3, ANKRD36C, PIK3AP1, TMEM126B, SUCLG1, CHMP7, NPTN, CAPN7, CCDC32, SESN3, ELF1, PSMA5, PCBP2, NAA50, TOB1, LBH, RGS2, GBP2, EIF4G2, WASF2, N4BP2L2, CLEC2D, YTHDC1, TMEM60, BTLA, PEA15, ACIN1, PYCARD, RBIS, DDX55, COPS2, ADAM19, NABP1, CNN2, RAB10, VDAC1, CD74, ZRSR2, LGALS3, GUCY1A1, VEZF1, RPL21, PSMB2, RANBP2, SBNO1, BMP2K, BCL11A, AMD1, SQSTM1, MTMR6, CCSER2, NOP53, GK, PGRMC1, FGR, ARFGEF1, TLR2, RBM47, BAZ2B, AP3S1, ITM2C, TPRKB, RSRC2, KIAA1143, GABARAPL2, CTSB, HIPK2, PEBP1, APOL6, GBP4, COX6A1, CNTRL, VPS13C, CXCL1, TTC21B, JUND, SNRPD2, EHD1, GET3, COX14, SNRPB2, TOPBP1, COX6C, HADH, MT-ND1, TRAPPC6B, SLAIN2, EIF5A, WAS, NUBP1, TRIM8, ERV3-1, DICER1, KPNB1, RBM5, DIP2C, PLEKHA2, PPHLN1, ITGB2, ARL2BP, SAMD9, YPEL3, RPL6, ACAP1, ERICH1, NCOA4, PRP4K, ME2, PDZD8, ASAH1, IFI16, ALDH2, RPS3, SLC8A1, RPLP1, NDUFB8, SPDL1, PRRC2C, TPP1, CD79B, DOCK8, TLE5, CBX3, KNG1, SGK1, MT-CO1, CBFB, HSPA5, FCER1G, ANKRD36B, UBE2D1, ITSN2, RB1, MIDN, EMX2, SPATS2L, NAA15, HOOK3, ACSM2A, KCMF1, SPP1, TNFSF10, SF3A1, NOSIP, CD59, PRDX1, POU3F3, CALB1, IRF3, CORO1A, RTF2, HAX1, HIKESHI, TOMM7, CD46, CDKN1A, LMAN2, CYTIP, TBC1D10C, DNTTIP2, LRRK2, COPE, RPL27A, USP47, PPP1R11, RPL13, GATC, RUNX3, NIBAN1, BCL2, SFPQ, TPM4, ARHGAP25, TNFAIP2, FXYD2, RPS13, DNAJB1, TUBB, RPS28, LRP10, ATP5F1D, SYNGR2, UGT2B7, ZNF562, MANF, CALD1, RPL7A, ZNF397, PDLIM1, RAD23B, PHF20L1, CDK2AP2, TCEA1, EIF1B, RPS6, FBRS, EDEM3, SLC20A1, LAMTOR1, NT5C3A, ANXA2, RPS29, RPL23A, LPCAT2, FCGRT, NAMPT, NKTR, NUS1, ZNF331, CNOT7, CYBA, WSB1, PGAM1, OFD1, RUFY2, CST3, UQCR11, RPL36A, EPC1, PABPC4, STK17A, S100A1, ITGAX, NUCLEOLIN, FBRSL1, NUCB2, ARL4C, TMEM205, CNTLN, AKR1A1, SMARCA1, COMMD6, RAB31, NLRP1, DCTN2, EFHD2, ZMYND11, ZFAND5, SMIM30, LGR4, RPS16, EEF1B2, DHX9, RPRD1A, MRPL16, DCAF7, ICAM3, KIAA0232, MTF2, IAH1, CEBPZ, REL, CD302, RPLP2, MRPS21, SECISBP2L, SLC25A6, TOGARAM1, PQBP1, BAZ1A, PLEKHO1, PFKL, ZNF644, CEP295, GPR155, VAPA, OAZ1, REX1BD, GGT6, JCHAIN, VAMP2, ILF3, TRA2B, TYROBP, LYPLA1, UNC119, KL, AP1S2, RPL32, SUPT5H, PPA1, IVNS1ABP, AURKAIP1, RFC1, PTPN1, MS4A7, HCST, TMEM256, DYNC1I2, RPS5, NFE2L2, FAM174C, EIF3H, RNF181, BAG4, RPL22, SHKBP1, CDKN1C, NET1, HP1BP3, DNAJB14, PET100, CCAR1, GCA, CCDC91, CCT2, KDELR1, CDK11B, SNRPC, BRWD1, NOP56, GMFG, LYL1, CREM, LUZP1, OGA, ATP6V1B2, DAP3, PSME1, RPL26, SLC46A3, PECAM1, AP2B1, DAB2, PLEKHA5, XAF1, APH1A, IQGAP1, PURA, BZW1, ZEB1, ELOVL5, FUBP1, RNASEH2B, CDC40, LGMN, ACTB, CELF2, PELI2, PNOC, ACTR3, GRB2, NOP10, SBDS, NDUFA3, ATP6V1C1, SLBP, GSPT2, MEAF6, MRPL42, MARCKS, PLEK, OXSR1, AFF3, BLOC1S6, DUSP23, ADGRE5, SETX, ETFDH, RPL22L1, EIF3E, PLPBP, KRAS, ARHGAP5, NOTCH2, LPXN, SCAMP4, SMIM12, WDR36, ARPC1B, CASP3, KIDINS220, CEBPB, FKBP15, HIVEP1, OSBPL8, PAXBP1, RPL15, PRPF40A, ID3, CCT3, PLP2, RUBCNL, WDR44, PPP1R12A, BLTP1, LAMP2, TCF7L2, BAG3, IFITM3, RRAS2, COMMD1, SKP1, RNF44, GPR183, MYO6, CDC5L, PGK1, PDCD6IP, ATF7IP, NDUFS7, ERLEC1, RNASEH2C, ISG20, ARHGAP17, EIF3J, DNAJB6, ANAPC13, DSE, FNDC3B, SNX6, PHB2, LGALS2, ERBB4, BRD4, MT-ND4L, SOCS3, LAMTOR5, PPP4R3A, DUSP6, FAM120A, LFNG, PNRC2, SNRPN, PSAP, TMF1, RWDD1, CD37, MIA3, ISCA2, TLR5, SOS2, ZCCHC7, QKI, VPS8, NDUFS5, AQP1, KAT6A, LRP2, GSAP, XIAP, N4BP1, MAP3K21, ZNF503, NEU1, RPLP0, DYNLL1, KMT5B, LEPROT, PARD3B, SARAF, EPCAM, ZNF326, PRKACB, CTBS, TCOF1, CYS1, NR4A2, NOM1, LRCH3, ARAP2, PBX1, NDUFB4, WDR45, FRA10AC1, RIF1, BRD2, PCNP, CNDP2, RAD17, PNN, GABARAPL1, ILF2, ABCA1, FAU, MOB1A, CDV3, MRPS25, FKBP8, MTPN, TARS1, CUX1, MLEC, LIMS1, RPL30, ANKRD44, SPG11, ARFGEF2, GINM1, ZMYM5, CCDC146, SPTBN1, ACAA2, DIAPH2, NUP107, CAPZB, SNRNP40, LNPEP, ZCCHC10, CLIC1, PTTG1IP, IKZF3, YDJC, HNRNPK, DBI, TAB2, TNIP1, ASXL1, NSUN5, PSMB8, NDUFS4, DHRS4L2, ANKRD12, PCK1, SRSF7, MAL, ACAP2, MIF, ZBTB10, CCDC12, MAP2K2, ATP1B1, NCOA7, DUSP2, SSRP1, SLC4A4, CGGBP1, CEP350, ITPRIPL2, RSBN1L, RPS4X, CDKN1B, NSMCE1, RPL18A, NT5C, SEC23B, SYAP1, DNAJA1, HLA-B, PDIA3, RPL39, NIBAN3, SFRP1, HSPA9, UBL5, RAB8B, HNRNPA1, CYBC1, SMAP1, HLA-DPA1, PPT1, ANXA6, CFAP410, TMED8, ANXA5, CPVL, FAM133B, FNBP1L, SMARCA2, CAST, ZNF808, B2M, DEFB1, TMED10, CTSS, TNFRSF1B, AMPD3, BHLHE41, TUT4, CIAO1, SCARB2, PTP4A2, ZNG1A, SLC43A2, RSL24D1, BCL2L1, MT-ND3, PSMC1, MKRN1, QRSL1, H3-3A, THAP6, EVL, CD69, PLAAT3, ARF5, TLR10, SSNA1, SLC27A2, SKAP2, SPARCL1, OST4, LTA4H, CD27, NHERF1, POLR2J, SNRPG, RPS20, LAPTM4A, PPCS, RPS2, TBC1D1, PAPSS2, PAK2, GPI, GTF2A2, PHC2, ALDH3A2, GATM, UBE3C, CXCL8, NDUFB10, RFTN1, DST, PGM2L1, CLIC2, ARGLU1, APC, PTAR1, RAB8A, CFLAR, ETV3, ATP5ME, GPX1, SH3GLB1, NDUFV2, RPL17, VMP1, RPL4, MORF4L1, LACTB, PEX16, SENP6, MPC2, DPM3, EIF2A, INTS11, RPAP3, SERPINB6, MT-CO3, UFL1, DDIT4, PFDN1, MBP, PRKX, WDR72, YWHAH, TCEAL9, GRPEL1, TMEM123, MMUT, RDX, FABP5, KPNA6, TXNDC16, MRPL3, PREX1, RBMX2, C8orf33, ZNF106, PPID, NME3, EPRS1, CSNK1A1, ZNF638, NARF, UBE2L6, CYCS, CYBB, ERH, PPIB, MCL1, CCNI, ACBD3, ARHGAP30, ABCF1, BICC1, EPB41, ST6GAL1, TPM1, UBE2I, EEF1D, VEGFA, TOMM22, CXCR4, HLA-DRB5, RPAP2, CXXC5, SDHAF3, EPSTI1, NUP50, ARHGDIA, CWF19L2, HSPE1, YIPF6, SFT2D1, FLNA, ITPRID2, TMEM106B, SGK3, UBLCP1, USP16, BLOC1S2, ELOB, RELB, CD55, ZNF706, IFI27, SMIM15, ATP5PB, DR1, RAD23A, ZNRD2, MT-ND4, GOSR2, FAM111A, SPAG1, RAC1, DNAJC21, NEDD9, PARP14, CES2, ABRAXAS1, NUCKS1, SELENOT, BLK, TRMT10C, PLAC8, IGFBP7, SMDT1, KLF4, SEC61G, TCL1A, ATP5MC2, ANPEP, RALB, SELENOP, ZFAND6, NAA38, ATP6AP2, RPL9, TPP2, ZFP91, ZNF710, ANTKMT, RASSF4, ALOX5AP, LARP1, RPL10, ATP5MC3, MED4, SERINC3, CXCR5, CLTA, MYOF, PDHA1, THOC1, GNPTG, SDAD1, SELL, MMP7, VIRMA, BRK1, ITGA4, SRGN, LYN, CHLSN, SPCS1, EIF1, CMPK1, UBE2A, EIF2AK2, ANP32A, CREBL2, CCNDBP1, BRI3, ANGPTL3, NDUFA11, SOX4, RHOBTB1, PIK3C2A, JTB, TMEM176B, CSNK2A1, SAV1, TOB2, TMEM243, RAB5A, EHBP1L1, CFD, PACS1, RPS27L, UBXN4, G3BP1, FEZ2, TXNDC15, S100A11, KRT10, RHOA, CEP95, SLC25A25, TOP1, BACH1, DHRS4, GADD45A, LARS1, SYK, NDUFB1, MAN1A2, SORL1, DIAPH1, CHP1, SLC25A5, DOK3, VASP, MT-ATP8, CD99, RPL37A, GLS, CNOT6L, MPEG1, MRPS10, KARS1, VOPP1, FDFT1, HECTD1, KDM2A, RBM23, MSN, TCEAL4, TMEM176A, MRPL33, RPS27, IL2RG, ATP1B3, MZT2B, TOMM20, SIGIRR, BRCC3, NBDY, SERPINB9, SSU72, RAB4A, TXN, RNMT, ADRM1, ATMIN, YPEL5, KIAA0319L, GPSM3, LSM5, AUP1, UBC, SRP19, AHCTF1, RPS21, RTN3, TMEM248, DYNC1LI2, DNAJC19, CUBN, CHMP2A, SMG1, BRWD3, TXNIP, TUT7, ZCCHC9, COX7B, EMC7, SUMO2, SERINC1, GTF2I, RBM26, IMPDH2, ATP2A2, BCL2A1, MAGT1, FAAP20, JUNB, AIMP1, FGL2, DBNL, ZNF703, SRSF5, LSM2, RPS26, ACTN4, CCDC88A, FRYL, KLF2, HSPA1A, SRSF8, SMCHD1, ANP32B, HLX, ARHGAP45, RTN4, TRAF5, CDC42, SNX29, RABAC1, SLC13A3, SH3KBP1, SMC2, CCND3, FCGR2A, SERF2, ZNF217, ARPC3, H1-10, ARHGDIB, ENPP4, TIMM8B, FIS1, CYB5A, BHMT, SRRM2, BANK1, PPDPF, KMT2C, HEXB, PTPRF, ESRRG, FCRLA, LSM3, TRA2A, EBNA1BP2, ERLIN2, NAP1L4, GLRX, HSP90AA1, DDX21, TRAF3IP3, MT-ATP6, CTSL, PIAS1, QTRT2, SPCS2, NDE1, CHI3L2, EHHADH, LAPTM5, GOLGA4, CPSF2, NBR1, PABPC1, WDR45B, SNRPD1, EIF4E2, POLR2F, CALM3, EFCAB14, RBMS1, PDZK1, PJA2, SP110, NENF, PHF11, IL16, AIM2, MAP3K2, NUMA1, NPM1, SYTL1, UBB, SS18L2, FAM117B, ZFR, PLPP5, RPS18, CPQ, PHPT1, KLF10, MGMT, TXNL1, GLA, HDAC1, LY6E, GPANK1, GADD45GIP1, HSPD1, AFTPH, TAX1BP3, P2RY10, EXOSC1, VAMP8, EPS8, BTF3, ICAM2, RERE, ATRX, TNFSF13B, PCSK7, ARHGEF28, HSPB1, BTAF1, FRMD4B, LSM8, TPT1, CERT1, EIF2S2, IQGAP2, EIF5, NDUFB7, TLN1, THYN1, GPR65, TPR, GDI2, HLTF, KDSR, SUPT4H1, THRAP3, EEF1A1, NNT, TRIM13, PTPRC, ATF5, NDUFS1, SPART, SERPINA1, LSG1, LPAR6, H4C3, MT1G, LAP3, DDX17, MRPL11, SUPT20H, BIRC3, MED28, NFKBIA, CD83, CUTA, TRIM22, SPECC1, PPP4R3B, FXYD5, BIRC6, DHX15, NEDD8, CRBN, SCAND1, GPR137B, IYD, GALM, MICU1, RPL28, GNB4, NFKBIE, NDRG1, PTPN11, NBPF1, ACTR2, ANAPC16, SREK1IP1, SMARCC1, INO80D, NBPF11, SLC16A9, CYLD, LY86, GGA2, AGPS, MZB1, ACSL4, ATP5MC1, CAP1, ZCCHC2, RAB11FIP1, PAX2, DUSP5, PNRC1, HMGB2, TLK2, ASH1L, MRPS14, NUFIP2, PCYOX1, ARL5B, ANKRD11, C1QB, XBP1, APBB1IP, DDX20, NBPF26, TMA7, RPS8, AQR, PIN1, RPS15A, LST1, MT1E, SDCCAG8, DCK, IL17RA, NUP62, NDUFS2, UBE2S, AFG3L2, RPL7, MAP7, GPBP1L1, ANK3, RPL36, SMC5, LACTB2, TRIB1, MAF, SET, BLOC1S4, RPL31, BTF3L4, NXT1, NDUFS8, ABCB1, TRIP11, ZNF292, STAU1, RGS1, PRR14L, ATXN7L3B, PRKDC, XRCC4, EIF4EBP2, MBD2, ZFC3H1, KIAA0930, APRT, ALDH8A1, REST, PSMA7, CNOT4, CA12, AK6, KDM5A, MTCH2, MITD1, SHOC2, CX3CR1, ELOF1, PCM1, UACA, ERCC6L2, IL13RA1, GNG7, MBD4, NDUFB2, PCNA, COX17, POLR2B, GADD45B, RNASE6, UBE3A, ALDH7A1, UBXN2A, CCNL1, PPIL4, MIER1, NUMB, VDAC2, WTAP, RECQL, ALDOB, CREBBP, CPNE3, PRDX4, PNPLA8, MAFF, UBE2D3, UTP14C, RB1CC1, WASL, SFT2D2, RPA2, CA11, DHX36, UFC1, TNPO1, TSC22D2, SAMD9L, RPL41, KLHL9, ITM2B, SLC16A3, HMGN3, MYL12A, IWS1, ARHGAP18, MRPL22, S100A10, CEP44, FCGR3A, CCM2, AKAP9, RPS23, KRTCAP2, SSR2, NRIP1, TFG, MRPL43, CANX, RBP5, RPL10A, REPIN1, SHTN1, MKLN1, PNISR, ATP5MG, RPL35A, HLA-DMB, TIMCC, RPL12, WDR82, RAB1B, DENR, FCN1, RPL38, DHX29, RPS19BP1, ACAT1, TWF2, COX8A, RALBP1, GON4L, LARP7, CCDC186, SIGLEC10, PPP1R15A, RBM33, ZNF207, TAOK1, OGFRL1, RAC2, AOC1, IFI35, PAPOLA, BNIP3L, SNRNP70, CAT, SLC12A1, ANKRD26, PLK3, ARL6IP4, HLA-DOA, MPC1, NACA, NDUFA12, BCAS4, TMEM50A, RPL37, OAS1, SYNCRIP, UTRN, NIPSNAP2, LCP1, LAGE3, COPS9, GTF3C1, TLE4, MED29, AZI2, GIMAP4, JMJD1C, SELENOF, SYPL1, DCDC2, PRXL2A, NIN, ARHGAP10, SRSF11, SNU13, ECI1, DHRS7, BRD10, METTL8, RIOK3, MED13L, PRPF38B, YWHAB, GNAI2, COX4I1, SFMBT2, SEC31A, SLAMF7, RPS9, SETD2, ZNF302, ESF1, DYNLT1, PFN1, LIMD2, PAFAH1B1, IFI27L2, YME1L1, DIPK2A, VAMP3, ZNF830, SIPA1L2, PFDN5, LMAN1, THOC2, CDC73, SSB, PPP1R3B, WARS1, CHD4, BUD23, FMR1, LRRC58, CLDN4, ISCU, LPGAT1, C12orf57, PWP1, KCTD12, THOC7, CFL1, HDAC6, CHMP4A, RPL18, MIEN1, MRPL20, RBM22, SNX10, RBPJ, ADIRF, NDUFB9, PHF3, NCOA3, FAM217B, MICOS13, USP9X, SNX1, NOC2L, SIRT1, HLA-F, CMBL, CHML, PLIN2, OTUD4, TMSB4X, TKT, RASA2, GUSB, PLAAT4, FIBP, ECPAS, SLIRP, NFKB2, MT-ND2, SERPING1, LITAF, RSRC1, BRD7, TMX4, HLA-DOB, SIPA1, ARL2, LYST, MFSD1, PPP1R10, GUK1, SMARCB1, TGOLN2, EMC2, COX7C, AHCYL1, NAP1L1, TNFRSF13C, GRAMD2B, TAGLN2, PSMB9, ATF4, CCL4L2, RUFY1, NCOR1, NCF2, CRYZ, SP140L, IL32, FCHSD2, RIC3, CLCN3, TBCA, FAM32A, MAP4, WIPF1, DSTN, DPYSL2, FYB1, RPL36AL, STXBP3, KCNJ16, KANSL1L, PRPF6, GOLGB1, GCC2, ZC3H7A, TRIM56, IRF8, ZNF608, CSDE1, ODR4, CRYBG1, STAG2, EXOSC6, CXCL14, LYZ, ZC3H15, DNPH1, TARDBP, PIGR, EVI2B, GPATCH1, FCRL1, RAB32, LAMTOR4, NDUFC1, CCZ1, SKIC3, EIF3L, DAD1, ATP11B, MUC1, NUDCD2, ZEB2, MIS18BP1, UGCG, ZNF428, AKAP12, UFM1, DOCK10, KMT2E, RPL13A, HSPH1, GNAQ
Column: Table_10.xlsx-B_cells-gene_id

Genes (1765): RPL31, EIF4A1, PNKD, BUD23, TAF3, MECP2, PSMC4, RB1CC1, ZBTB1, RPL32, NCK1, MAPRE1, ZNF106, CEP350, SMIM14, NEK1, SYTL3, PURA, UCP2, H1-10, COMMD6, TSLIG1, EMC6, MAGI3, SNX5, SDF2L1, ATRX, CCDC12, UPF2, GNL3, CNOT6L, PPT1, GIMAP7, NDUFV1, TMEM258, ZBTB44, KIF2A, FOSB, TMEM59, SLC25A6, TFG, RPAP3, RPS10, MAGED2, RSL24D1, LAPTM5, HSPA8, SSBP1, ATP6V1D, SYNRG, SLC16A7, UBA52, NIPSNAP1, IFI16, TPR, CLPP, GRB2, RPL28, ZFP36L2, TANK, RPL14, RSRC2, HBP1, SUMO2, SERPINB1, MED13, NCOR2, RPL37A, BLOC1S1, HDLBP, CALD1, FIS1, PJA2, CLDN4, HSPA9, SEC61G, PDLIM2, MIA3, MRPS18C, RAB5C, EPB41L1, RBM8A, BRK1, MAF, CLNS1A, ARL14EP, YTHDC1, ACBD3, BTF3L4, RBBP6, NOP56, RACK1, ZRSR2, AKAP12, VSIR, RDX, CD300A, PATL2, SH2D1A, EIF2S3, SH3KBP1, RPL5, CORO1A, SDHB, OSTC, KIF5B, RPL27, RBM42, SWAP70, RPS27A, IDH2, PTBP3, CCDC90B, CNN2, CCND1, FUBP1, CLEC2B, ZFAND6, ZFC3H1, LAMP1, GTPBP4, HNRNPA1, BIRC3, ATP5F1B, RPS19BP1, ZNHIT6, EHMT1, POLR1H, RPS15A, RPS3A, ATF4, PSMD6, RPS25, MRPL23, KLF6, SP140L, TRAPPC1, TIMM13, PLS3, H3-3B, ATP5F1D, DGKZ, PHIP, COX7A2L, AKR7A2, SYNCRIP, FBXW2, HLA-A, RBM25, RECQL, COX6A1, SDC4, HSPA5, JPT1, PTPN11, MEAF6, PSMD1, KIAA1143, CD3D, UBQLN1, RPL26, DAD1, IK, HES1, ACADVL, TTF1, VPS28, TUFM, RANBP2, PCK1, SUCLG1, DCK, CST3, SEM1, HNRNPF, RAC2, HDDC2, SMARCA5, AKR1B1, SPIN1, ENO1, FIP1L1, CORO1B, TMUB1, CDKN1B, LRP10, CRIP1, TMEM123, TRIP11, DPP4, OXR1, CANX, S100A10, CTSC, RHOH, ZNHIT1, FXR1, DDX21, TAOK1, OSTF1, SELL, TOB2, TCEAL3, CBX3, ARID5A, CLTB, HSPH1, PLAC8, YY1, SNRPD2, GNG12, SSR1, ATP5MC2, PGRMC1, TSTD1, PEPD, PGK1, RPS17, DBI, P4HB, MICOS13, RPL30, OGA, TMEM176B, CAPNS1, EGR3, PSMA1, ATF6B, MT-CYB, TSC22D4, TRABD, RBMX, SEC11A, NEDD4L, COPE, GRAP2, SNX2, UBE2I, PLP2, C19orf53, DNAJB4, TCEAL4, CD46, RBBP4, ALDH2, ELOB, ZFP36L1, PSMG2, BHLHE40, GDI2, DGCR6L, CFAP97, CAPZB, RNF126, S100A11, PPP1CA, ARPC4, ARMC1, PRDX5, UTS2, RPL18A, EMX2, PTP4A2, PNISR, GTF3C6, SEC63, VPS35, ZFR, MAP2K2, RPS8, TLE5, ACTR2, VCP, EIF3J, CTSW, PSMA3, SLC75A1, ALOX5AP, SYK, PPA1, DRAP1, CCND3, NDUFA10, ATP5MC3, EMP3, PIM1, EID1, UFD1, RHEB, MEF2A, VPS4B, SNRPA1, DYNLL1, KTN1, TRAPPC6A, CHCHD5, PPP1R11, SLC39A6, ABHD14B, KLRG1, RHOF, PGAM1, KPNB1, BBS2, VPS13C, CMTM3, SELENOP, PRP4K, RPS4X, GNAI2, TBC1D10C, LY6E, MAT2B, HNRNPK, MAP4, MRPL27, RBM39, PRR13, PMPCB, SRSF2, RPL18, ARPC1B, BRD4, MTSS1, SIPA1, GMFG, EIF4H, SSR2, PPFIBP1, ZNF292, TWF2, GNG2, SNRPE, FIBP, DDX1, MCL1, CLDND1, NDUFS2, RO60, ARL4A, USP8, HSPE1, NDUFS7, UXS1, SH2D2A, MTLN, CAST, RBM47, ID3, FTL, HIGD2A, PRF1, PNN, WTAP, RBP5, ARHGAP29, AP2B1, NOL8, MYO1G, IL16, YBX1, IFITM3, CDC123, HSPA6, XRCC6, ITGB1BP1, PPP1R12A, RALB, CHORDC1, TMEM160, TM9SF3, PPID, RPS27, RPS15, ALDH1A1, HTATSF1, GPATCH8, SPTBN1, HINT1, RPLP0, STAU1, CYBA, RNF213, FGFBP2, DBNL, TES, ZCCHC2, ARHGDIA, PPP1R2, PSMA7, BCL7A, TPST2, KRTCAP2, NARS1, ARPC5, CITED2, PPDPF, SYAP1, GET3, RAD21, CDK11B, SPN, CDC40, MACF1, SHFL, SUMO3, SHPRH, MS4A1, NR4A2, RPL17, PSME2, GIMAP2, NR2F2, TSC22D1, PPIL4, ARLN, PHB1, RPL15, ALG13, NDUFAB1, SLC30A9, XBP1, PSMB7, MAP3K2, CD99, GHITM, GOLGA4, ATF6, POLR2G, NEDD8, IKZF3, EIF2AK2, CPNE1, C12orf75, ZFP36, USP7, TRAT1, FNBP1L, BAZ1B, XIAP, RPS4Y1, EMC7, CFL1, LYAR, TCEA1, FAU, TLN1, SRI, TACSTD2, DCTN3, GZMK, RYBP, TIA1, PCNP, ATF7IP, RER1, CCNL1, GRN, CMPK1, MT1H, SIRT1, RPS7, DHX9, DCDC2, LPIN1, GADD45A, PAXBP1, SSU72, LEPROTL1, MT-ATP8, SUCNR1, MMP7, TSPAN6, DHX36, RPL41, GPX4, LMAN1, DEFB1, PEBP1, SUB1, EMC4, PCF11, FKBP1A, NIPBL, SNRPB, YBX3, CA12, UBE2V2, PYCARD, TDRD3, UBE2N, RPL7L1, RBM26, ARRB2, PCSK1N, H2AZ1, CSNK2A1, DYNLT1, UBE2B, PSMD4, CD83, LEPROT, ATP6V0E1, ZMIZ1, GYPC, TMEM259, H4C3, IMMT, MT-ATP6, WAPL, RPL3, ANXA1, CCDC198, ATP5PO, MT-ND4L, MANF, EIF3H, PPP1R7, PLIN2, CDC5L, EIF2S2, RHOC, MPHOSPH10, RASA2, CUBN, OLA1, TFPI, THRAP3, LITAF, CALCOCO2, NUDT4, SRRM2, DYNLRB1, TAF7, ERLEC1, CSDE1, PRRC2C, MIS18BP1, LGALS1, DCXR, PDCD6, CD81, DENND2D, KLRB1, LGALS3, ANPEP, PPIB, PDIA6, NUCLEOLIN, COX4I1, PPP1R10, NME3, SMARCC1, KRAS, RPS27L, PREX1, LAMTOR5, PNPLA8, PRMT9, RPL21, SETX, MED28, CLEC2D, BOD1L1, SET, GADD45G, FKBP11, SDCBP, ANXA6, PIGR, GZMM, CD164, SERF2, LSM6, PCYOX1, KLHL24, SPP1, CHMP2B, LAT, ZFAND5, TGFB1, AP3B1, GADD45GIP1, KDSR, HNRNPD, CLU, HLA-DRB1, PFDN2, TUBA4A, CD27, RPL12, SULT1C2, ATF3, NDUFB10, TNRC6B, SPINT2, THOC2, SEC31A, ACAP1, SYTL2, ITGB2, CCDC88A, RAB13, GTF2H1, TCF7, UQCRH, IFI27L2, TAF12, AP2S1, TNFAIP3, RNASET2, MINDY2, SLU7, PRPF4, COX5A, PRPF38B, ANAPC16, EFHD1, NOP58, RPL38, ACTR10, NDUFA6, CXXC5, RNF149, BAG3, TCF25, HACD3, TAP1, NCOA7, DNAJA4, C1orf56, MSN, RPL11, YWHAE, CD74, DDIT4, EIF4G2, BTF3, HLA-F, ATXN7L3B, NOLC1, ABT1, RNASEH2C, CAPZA2, EVI2B, DAB2, PTPN7, HEBP2, CSNK2B, RSF1, RESF1, COX8A, HSD17B10, ITPR2, NDUFB8, TFAM, BIN1, SNX6, CD47, EIF3A, LIMD2, DNAJC19, ELF1, H2AJ, TMBIM4, SHOC2, ZMYND11, FAM120AOS, AMD1, COX5B, HPD, IER3IP1, GOLIM4, NUFIP2, ARHGAP5, ZCRB1, SUPT20H, HLA-DQB1, MYDGF, GLRX, ATP1A1, NCF1, SAFB2, ABI3, CSPP1, SERPING1, KMT2C, LSM3, ARHGAP45, AHNAK, NHERF1, PSMB2, TUT4, APOE, LIMA1, PTPN13, PDCL3, HOPX, ZBTB10, ACTB, MYSM1, DAAM1, RPL7A, SNRNP40, ANXA2R, DSTN, PARP14, BEX3, SPOCK2, DDX24, RDH11, RPS13, RPS18, ECH1, PPP1R18, CISD3, C12orf57, MT-ND3, SRP19, RPL39, RPL22, NDUFS1, GIMAP1, FAM162A, SP100, WBP11, MPHOSPH8, CREM, RPS28, NUCKS1, RPL36, ARHGAP18, MDH2, KRT10, BUB3, EFHD2, HNRNPU, ETV3, QKI, RAB3IP, TMED9, CCNH, SCAND1, SEPHS2, CCDC85B, COX7A2, TOP1, SMC4, SERP1, METTL23, PRPF40A, GTF2B, ISG20, LARS1, ESF1, GADD45B, CXCL2, ARF1, GNLY, RSL1D1, COX14, PPP4C, USP15, LMNA, HNRNPH1, SCAF11, TMBIM1, BRWD1, NASP, NDUFB1, MT-CO3, ARHGEF1, APMAP, IGBP1, SMC5, CWC15, SERINC3, ATP5MG, SON, GLG1, POLR3GL, MRPL35, CYTH4, TAF1B, MARCKS, KLRF1, RBM22, TMEM134, LRIF1, HNRNPA0, ADAMTS1, ARHGEF28, EIF2S1, DICER1, RPL10A, FGL2, DDT, MRPL55, DUSP1, ADGRE5, MCTS1, TMED4, POLR2E, TECR, DNAJC15, PKM, STING1, SRSF1, SIT1, GTF3A, BCAP31, SCP2, DNPH1, UBE3A, MYL12A, GZMB, ATP6V1A, CBX1, PUF60, TADA3, DBT, RTN4, EEA1, HSPB1, AP3S1, SPTY2D1, RASAL3, LMO4, MYCBP2, LAMTOR4, ZC3H7A, RPS14, OAZ1, GGNBP2, SNRPN, ARL2BP, PSMB9, GZMH, WFDC2, BEX5, RGS1, KPNA4, GGA1, METAP2, RBL2, S100A4, ROCK2, ANKRD36C, EEF1B2, ZNF331, DNAJC1, TNFSF10, PIK3R1, RPS12, PARK7, SPPL2A, EEF1E1, FAM107B, CD69, TMEM256, TCP1, STIP1, SCOC, HMGB2, MRPS26, TUT7, ZMYM5, ITGB7, RPL13A, SMDT1, HLA-DRA, CNBP, JTB, MTR, MRPS7, WDR83OS, PSMB8, SIGIRR, NDUFA3, ELF3, USF2, SNTB2, OST4, WDR1, NCR3, SERBP1, CHD1, MZT2A, SYTL1, EIF3M, RPS16, EEF1D, COXFA4, WDR45B, SHISA5, PSMD12, MTF2, TAX1BP1, EIF3E, LAIR2, CCND2, KDM5A, COX7C, SASH3, PECAM1, NDUFB9, NOP53, PYURF, CASP1, NDUFB4, RGS2, COPS9, RPS21, TSPAN3, SELENOH, NIN, STMN1, CHD2, SOX4, CLIC1, UFC1, CCDC50, IFT25, DNASE2, SLC13A1, ECHDC2, RAP1B, ATP5ME, ADSS2, GSDMD, EZR, ZNF638, RNF145, KLRD1, SSRP1, MLEC, MYLIP, PAIP2, ISG15, VMP1, C1orf122, CD55, SELENOT, DYNC1H1, BATF, MCUB, GOPC, IER3, CAMK2N1, PAF1, SPCS1, TMSB4X, NSD3, ESCO1, VTI1B, MAFF, JMJD1C, KMT2E, EIF3L, PSMB1, CBX5, HDGF, DUSP2, EEF2, AKAP9, RNF125, CCL3, PRPF6, CD7, GDF15, MFSD1, HLA-DPB1, GCC2, POLK, CD82, TMPO, JUND, INSIG1, COX17, GSTA1, PSMD8, CST7, FCGR3A, RAB2A, ACIN1, MAP1LC3B, POLR2J, LRP2, CKLF, IFI6, PFN1, SPAG7, FBXW5, DARS1, SERTAD1, NDUFB11, NCOR1, MED10, PSEN1, PSMB10, DDX42, CUTA, ETFA, RPS29, NOP10, SQSTM1, TRIR, PRKCSH, DNM1L, EIF4A3, HNRNPM, UPF3A, RBM3, BLOC1S4, POLR2L, MORF4L2, RBFOX2, TPT1, BAX, PPP4R2, PPP2R5C, CUL5, TSPYL1, ASNSD1, PYHIN1, RSRP1, NPAT, FAM177A1, PHF14, PCMTD1, RPL35, CYRIB, LIG3, PRKRIP1, ARF5, TMEM9B, BCLAF1, BHMT, PHPT1, CXCL14, NBR1, CD8B, PLAAT4, PNRC1, TTC1, CDC42SE2, CCAR1, EIF4A2, GNAS, KGD4, REST, LSM4, C1D, CDV3, OPTN, CARD8, EXOSC1, GCHFR, CD59, CHURC1, IL2RG, NDUFA5, USP16, NBPF1, DHPS, TRIB2, STAT3, NDUFA11, HSD17B11, KDELR2, ARF6, GLIPR2, SRP9, DAZAP2, SPART, SMIM24, REL, BRD8, TCEAL9, CCT7, GLUL, APRT, APBB1IP, UXT, RIF1, RAB5IF, EGR1, VAMP2, HAX1, ATMIN, CHMP4A, TSLIG2, SSR4, SKP1, ZNF503, MCFD2, TTC38, MRPS12, CPVL, BAZ1A, KLF10, CYTH1, LYPLA1, RPL36AL, ETF1, RPL23A, CD6, AIP, HSP90AA1, DDIT3, CCDC167, DENR, ATG3, KLRC1, RPS5, RPS19, ZCCHC17, SKIC3, ACAP2, PSMB5, SMAP1, CLTA, ITPA, LSM7, CHMP2A, TRIM56, LTB, TPI1, CCR7, ASAH1, TSPO, SF3B5, MCRIP1, SSNA1, COPZ1, DST, SPTLC2, KLF2, CCDC186, ZBTB7A, CMTM6, RPL8, CCDC88C, CRIP2, RPL37, PET100, MEF2C, CIB1, SARAF, KAT6B, NFE2L2, GNB2, TRAPPC2L, AIF1L, CPNE3, SCAPER, APP, WASHC4, NR4A1, APPL1, NONO, SPG21, CLCN5, CHCHD2, ALDH6A1, DPY30, SFPQ, WSB1, TMED2, LUC7L3, BRD9, GNPTAB, CYFIP2, POLR2F, XRN2, TPM1, PAXX, TRIM44, ARHGDIB, NIPSNAP2, HSPA1B, PMF1, HLA-C, MIA2, EPC1, RPL10, NDUFB7, PRKCH, ODF2L, NACA, CCNY, ARPC3, CALM1, FCRL6, ABRACL, CNOT7, ASH1L, SH3BGRL3, HNRNPDL, SLC38A2, TAF9, NAT8, POLD2, NDUFB3, CNTLN, NFIC, DNTTIP2, SKAP2, TMOD3, DYNC1I2, CD320, HSPD1, NOSIP, PTGES3, ARL6IP1, SPCS3, RPLP2, MRPL52, EBAG9, ITM2A, DECR1, CCDC47, CTBP2, ASCC3, MT1E, HLA-E, ABCF1, PTPN6, PCCB, PIN1, LARP7, VDAC3, ATP5PB, CHMP5, CD2, STK17A, SIAH2, RPL19, IDS, PRDM2, MT-CO1, ZAP70, UTRN, TCERG1, M6PR, RCSD1, CD3E, CCM2, MOB1A, ATP6V1F, BLTP1, IAH1, EVI2A, USP34, MT1F, ASS1, RPN2, ENY2, CDC73, RALGPS2, RNPS1, CD52, PSME1, PTMS, SLC25A36, COBLL1, SETD2, YPEL3, NDUFC1, SPAG9, UBC, CLINT1, ATP6V0D1, EIF4G3, SDHC, LAMTOR2, DUSP23, SNX29, MAN1A2, ACTR3, SAP30BP, CEBPZ, BBX, PSMA4, COTL1, BAZ2B, HLA-DQA1, MSL3, CNTRL, XRCC5, MT1G, ESD, SINHCAF, WASL, PARP4, DIAPH1, CARHSP1, IL10RA, HCST, SGK1, GRHPR, TSPYL2, SMCHD1, RRBP1, RPL7, S1PR4, LSM8, ARHGAP15, BKGD, CWF19L2, PTPN1, RPS24, TGIF2, UMOD, PCSK7, UBXN4, BST2, CHST12, LBH, PDIA3, FUNDC2, FABP5, FKBP8, B2M, CARD16, AQP1, PRCP, LSP1, SUMO1, DEF6, HSP90B1, TBL1X, RPL24, UQCRFS1, C16orf54, COPS8, EIF1B, UQCR10, IGFBP7, DYNC2I1, REV3L, NDUFAF3, SYNE2, RBX1, TMEM50A, ZBED11, DYNC1LI2, RNF181, YWHAZ, ATP5MC1, RAC1, KCTD20, KCNJ15, CCL5, CD3G, CLTC, RPL13, CHD3, BBLN, IQGAP1, GLIPR1, PUM1, CTNNA1, SF3B2, ATP5F1E, SRSF9, CAVIN1, ELOF1, ARL4D, BCL2, ZC3H7B, SUCO, CCDC59, TMEM179B, MRPL1, MIOX, PAX8, PUM2, SREK1, POLR1D, RPS6, JAK1, C6orf62, SPON2, HP1BP3, IGFBP5, KIF21A, ERP29, GSPT1, ITSN2, UGP2, ARL6IP4, RTN3, ATP2B1, EEF1A1, KMT5B, ABHD17A, TMEM18, TRMT112, S100A6, TMEM219, VAMP8, EIF5B, HMGN1, SPCS2, RAD23B, PABPC1, BPGM, ABCB1, SRPRA, RPS23, MIEN1, EHD1, SNX17, MRPL54, FNBP4, TAGAP, MT1X, IL7R, OCIAD1, SYNE1, DPP7, SRSF5, UACA, RPL4, TRAF3IP3, RNF166, EIF3G, PPIA, S1PR5, FXYD5, SLC22A2, SELPLG, MBNL1, NKG7, NUCB1, IL32, LSM5, GNB1, SAT2, CD247, TSPAN1, FXYD2, CEBPB, COX20, DNAJB1, EML4, SRSF11, APOBEC3G, ARAP2, NUB1, AHCYL1, SELENOF, CCT2, N4BP2L2, KIDINS220, CEP95, MRPS35, TIMM17B, BLOC1S2, RPL36A, MT-ND4, MATK, USP48, FAM120A, MIF, DDOST, CXCR4, RPSA, RNPEPL1, CTCF, AFG3L2, TOMM7, RPS3, PIK3IP1, SLC12A1, SNRPG, RPS9, MAL, TIMM8B, GAPDH, SFSWAP, PHF20L1, ZBTB38, SDF4, MTPN, STAT4, STAT1, IFRD1, ATOX1, RPS26, UQCR11, GTF2H5, EIF3K, YWHAB, RAN, RPL6, CD24, TTC3, IFI27, PTPN12, ERH, URI1, RNF167, NPM1, HIPK2, GZMA, RPL29, GABARAPL2, FLNA, BRD2, UBXN1, JUNB, NFKBIA, SMAP2, VAPA, EPRS1, RPS11, MT-ND2, IVNS1ABP, TPP1, CSTB, HLA-B, RAB8B, LCK, SRP14, GPX1, NEDD9, PKN2, PPP1R15A, MRPS34, ADGRG1, CD96, MT-ND1, TAF1D, EPCAM, GSTK1, HNRNPR, FTH1, TMSB10, PPM1G, CACYBP, CYBC1, EIF5, PTRHD1, SDHAF2, CASP8, CSK, CD48, FKBP5, ACTG1, AURKAIP1, SRSF8, CNIH1, RNF187, RPS20, FYN, ATP1B1, LRRFIP1, MYL12B, MSI2, SUN2, ZNHIT3, SLC5A3, CHD4, KMT2A, G3BP2, SAP18, PAPOLA, ANAPC5, LACTB2, HCLS1, RUNX3, CIAO2B, CCL4L2, PFDN5, COX6C, CD8A, TRA2A, PIM2, SLK, SLC25A5, CEBPD, CMC1, ROCK1, KAT6A, PLEKHA1, PCMT1, SENP6, ZKSCAN1, MYADM, SUPT4H1, IFITM1, TUBB4B, ZC3H13, ARID4B, TMT1A, ICAM3, MPLKIP, MYO6, TENT5A, GPSM3, NFKBIZ, ABI1, APLP2, ATP5F1A, SETD5, HSP90AB1, MT2A, FERMT3, TMX4, RPS2, FOS, ALDH3A2, ORMDL1, ISCA2, CIRBP, H3-3A, ORAI1, TSC22D3, AKR1C3, TKT, PSAP, CFLAR, EIF3F, TOX4, HEXIM1, BIN2, MUC1, CD2AP, SLA, DNAJA1, UBL5, AHSA1, RPL34, TFCP2L1, TRA2B, MED13L, PRKAG1, SBDS, NIT2, C1orf162, TZMP1, RPLP1, CNPY3, RIPOR2, CLIC3, C5orf24, PAK2, DNAJC7, MITF, SCAMP2, ZRANB2, PHACTR2, RABAC1, PMAIP1, PRDM1, PTGER2, GPR171, ARPC5L, NCBP3, AP2M1, PAFAH1B1, COPB1, HERPUD1, FMNL1, NT5C, RALBP1, CCNG1, SNRPF, SKIL, CD37, TMA7, NENF, RNF19A, BPTF, COX6B1, MAPKAP1, RPA2, NOC3L, MAFB, TMEM230, GPBP1, BICC1, THAP11, TYMP, NAPA, RALA, PCM1, SDHD, MRPS21, NDUFV2, SNRNP70, MRPS15, MZT2B, SEC62, TPM4, SAMD3, ARID4A, DCAF7, UBN1, ALDOB, EP300, EVL, GOLGB1, ZCCHC10, COPA, ETFB, RPL9, RPL35A, MT-ND5, EDF1, UBTF, CDKN1A, FAAP20, MYO1F, TRIP12, BLOC1S6, PTTG1IP, OTUB1, NEU1, ANXA4, GRK6, GUK1, CALM3, MORF4L1, TRADD, AAK1, UBB, PHF3, ATRAID, DEK, ZFAND2B, HNRNPH3, ITM2C, IFITM2, BNIP3L, ODR4, ATP6AP2, ADIRF, JUN, SLTM, WWC2, HMGB1, SLIRP, RPL27A, TGOLN2, MTDH, MYL6, SNF8, WNK1, CDC26, RASGRP2, IMP3, SVIP, C14orf119, GIMAP4, POLE3, COMMD7, RGS10, NEMF, SAMSN1, NDUFA12, HSPA1A, MGST3
Column: Table_10.xlsx-NK-T-gene_id

Paper: PMC8085501 (part 5 of 12)
